Source: Rummagene, which extracts columns of genes from supplementary tables. Genes are given as human symbols even where the study used another organism, and not in the table's order.

Genes (9): BST2 CA12 ESAM GYPC HLA-B IL13RA2 ITGA2 SLC7A5 TSPAN8
Column: media-1.pdf-0-Gene

Genes (1910): AAK1 AAMP ABCA1 ABCA10 ABCA12 ABCA2 ABCA3 ABCA4 ABCA5 ABCA7 ABCB11 ABCB6 ABCC1 ABCC10 ABCC11 ABCC2 ABCC3 ABCC4 ABCC5 ABCC6 ABCC9 ABCG1 ABCG2 ABCG4 ABCG5 ABCG8 ABHD2 ABI1 ACE ACHE ACKR3 ACP3 ACTN1 ACVR1 ACVR1B ACVR1C ACVR2A ACVR2B ADA ADAM10 ADAM11 ADAM12 ADAM15 ADAM17 ADAM19 ADAM20 ADAM21 ADAM22 ADAM28 ADAM32 ADAM8 ADAM9 ADAP1 ADAP2 ADCY2 ADCY3 ADCY6 ADCY7 ADCY9 ADD1 ADD3 ADGRA1 ADGRA2 ADGRA3 ADGRB1 ADGRB2 ADGRB3 ADGRD1 ADGRE1 ADGRE2 ADGRE5 ADGRF1 ADGRF3 ADGRF4 ADGRF5 ADGRG1 ADGRG2 ADGRG6 ADGRL1 ADGRL2 ADGRV1 ADIPOR1 ADIPOR2 ADORA1 ADORA2A ADORA2B ADRA1B ADRA2C ADRB1 ADRB2 AGER AGRN AHNAK AHNAK2 AKAP11 ALCAM ALG10B ALK ALOX15B ALPP AMER1 AMIGO1 AMIGO2 AMN ANGPT1 ANK2 ANK3 ANKH ANKRD13A ANKS1B ANO1 ANO5 ANO6 ANO7 ANO9 ANOS1 ANTXR1 ANTXR2 ANXA1 AP2M1 AP2S1 APBB1 APBB1IP APCDD1 APLP1 APLP2 APP AQP1 AQP3 AQP5 ARAP1 ARC AREG ARF1 ARF6 ARL4A ARL4C ARL4D ARL6 ART3 ASAH2 ASGR1 ASIC1 ASIC3 ASPH ASTN2 ATP10A ATP10D ATP11A ATP11C ATP13A1 ATP13A2 ATP13A3 ATP1A1 ATP1A3 ATP1B1 ATP1B3 ATP2B1 ATP2B2 ATP2B4 ATP2C2 ATP6V0A1 ATP6V0A2 ATP6V0A4 ATP7A ATP7B ATP8A1 ATP8A2 ATP8B1 ATP8B2 ATP8B3 ATRAID ATRN AXL B2M B3GNT3 B4GALT1 B4GALT5 BACE1 BACE2 BAMBI BASP1 BBS1 BBS2 BBS9 BCAM BCAP31 BDKRB1 BDKRB2 BEST1 BEST3 BEST4 BFSP1 BFSP2 BLK BMPR1A BMPR1B BMPR2 BOC BPNT2 BRICD5 BSG BST1 BST2 BTC BTN2A1 BTN2A2 BTN3A1 BTN3A2 BTN3A3 C11orf24 C19orf18 C1QBP C1QTNF1 C1orf159 C1orf162 C3AR1 C5AR2 C6orf89 CA12 CA9 CACHD1 CACNA1A CACNA1D CACNA1F CACNA1H CACNA2D1 CACNB2 CACNG4 CACNG6 CACNG8 CADM1 CADM2 CADM4 CALCR CALHM2 CALN1 CALR CALY CAMK2A CAMK2B CAMK2D CAMK2G CANT1 CAP2 CAPNS1 CAV1 CAV2 CAV3 CCNY CCR1 CCR10 CCR6 CCR7 CCRL2 CD109 CD14 CD151 CD160 CD163L1 CD164 CD180 CD22 CD226 CD24 CD247 CD274 CD276 CD302 CD320 CD33 CD34 CD36 CD37 CD38 CD3D CD40 CD44 CD46 CD47 CD52 CD55 CD58 CD59 CD63 CD68 CD7 CD70 CD74 CD79A CD81 CD82 CD83 CD84 CD8A CD9 CD96 CD99 CD99L2 CDC42 CDC42EP1 CDC42SE1 CDC42SE2 CDC50A CDC50B CDCP1 CDH1 CDH11 CDH13 CDH15 CDH2 CDH24 CDH3 CDH4 CDH7 CDHR3 CDIPT CDK16 CDK5 CDON CEACAM1 CEACAM19 CEACAM6 CELSR1 CELSR2 CELSR3 CFLAR CGN CHIC2 CHPF2 CHRNA10 CHRNA5 CHRNA7 CHRNB1 CHRNE CHRNG CHST3 CIB1 CKAP4 CLCA2 CLCN2 CLCN5 CLCN6 CLDN1 CLDN11 CLDN12 CLDN15 CLDN16 CLDN18 CLDN2 CLDN20 CLDN22 CLDN23 CLDN3 CLDN4 CLDN6 CLDN7 CLDN9 CLDND1 CLEC2B CLEC2D CLEC4A CLEC4F CLIC4 CLMP CLN3 CLPTM1 CLPTM1L CLSTN1 CLSTN2 CLSTN3 CLTC CMKLR1 CMKLR2 CNNM1 CNNM2 CNNM3 CNNM4 CNST CNTN2 CNTNAP1 CNTNAP2 CNTNAP3 CNTNAP3B COL13A1 COL17A1 COL6A2 COLEC12 CPAMD8 CPD CPM CRB3 CRIM1 CRLF2 CRTAM CSF1 CSF1R CSF2RA CSMD2 CSMD3 CSPG4 CSPG5 CTNNA1 CTNNB1 CTNND1 CTNS CUBN CX3CL1 CXADR CXCL16 CXCR4 CXCR5 CXCR6 CYBA CYBB CYSLTR1 CYTH1 CYTH2 DAB2IP DAG1 DAGLA DAGLB DCBLD1 DCBLD2 DCHS1 DCST2 DDR1 DDR2 DGCR2 DIAPH1 DISP2 DLG1 DLG2 DLG4 DLG5 DLK2 DLL1 DMD DNAJB4 DNAJC9 DNER DNM2 DPEP1 DPP4 DPY19L4 DRD4 DSC2 DSG2 DSP DUOX1 DUOXA1 DUSP15 DYNC2H1 DYSF ECE1 ECSCR EDA EDNRA EDNRB EEF1A1 EFCAB14 EFNA1 EFNA2 EFNA3 EFNA4 EFNA5 EFNB1 EFNB2 EFNB3 EFR3A EGF EGFR EHD1 EHD2 EHD3 ELAPOR1 ELAPOR2 ELFN2 EMB EMCN EMP1 EMP2 EMP3 ENG ENO1 ENOX1 ENOX2 ENPP1 ENPP4 ENTPD1 ENTPD2 ENTPD3 ENTREP3 EPB41 EPB41L1 EPB41L2 EPB41L3 EPCAM EPGN EPHA1 EPHA10 EPHA2 EPHA4 EPHA5 EPHA6 EPHB2 EPHB3 EPHB4 EPHB6 EPOR EPS8L2 ERBB2 ERBB3 ERC1 EREG ERMAP ERMP1 ERVMER34-1 ESAM ESYT1 ESYT2 ESYT3 ETNK1 EVA1A EVA1C EVC2 EVI2B EXOC1 EXOC7 EZR F11R F2R F2RL1 F2RL2 F2RL3 F3 FADD FAM171A1 FAM171A2 FAM171B FAM174A FAM174B FAS FAT1 FAT3 FAT4 FCER1G FCGR2A FCGRT FCHSD2 FCMR FER FES FFAR4 FGFR1 FGFR3 FGFR4 FGFRL1 FKRP FLNA FLOT1 FLRT2 FLT3LG FLVCR1 FLVCR2 FNDC4 FNDC5 FOLR1 FPR1 FPR2 FRAS1 FREM2 FRS2 FURIN FXYD5 FYN FZD1 FZD2 FZD3 FZD4 FZD5 FZD6 FZD7 FZD8 GAB2 GABBR1 GABBR2 GABRD GABRE GABRG2 GABRR2 GALNT10 GALR2 GCC1 GDPD2 GDPD5 GEM GGCX GGT5 GGT7 GHR GINM1 GIPR GJA1 GJA3 GJA9 GJB2 GJB3 GJB7 GJC1 GJC2 GJC3 GLDN GLG1 GLIPR1 GLP2R GLRB GNAI1 GNAI2 GNAI3 GNAQ GNAS GNB1 GNGT2 GOLM1 GP1BB GP6 GPA33 GPC1 GPC3 GPER1 GPM6A GPM6B GPNMB GPR107 GPR108 GPR135 GPR137B GPR137C GPR143 GPR146 GPR153 GPR155 GPR156 GPR157 GPR160 GPR161 GPR162 GPR17 GPR173 GPR176 GPR180 GPR183 GPR19 GPR22 GPR27 GPR3 GPR35 GPR37 GPR39 GPR52 GPR55 GPR63 GPR65 GPR68 GPR75 GPR82 GPR83 GPR85 GPR87 GPRC5A GPRC5B GPRC5C GPRIN1 GRAMD1A GRAMD1B GRAMD1C GRB7 GRIK2 GRIK4 GRIN1 GRIN2C GRIN2D GRK5 GRM2 GRM4 GRM5 GRM6 GRPR HAS2 HBEGF HCAR1 HCN2 HCN3 HCST HEG1 HFE HHIP HLA-A HLA-B HLA-C HLA-DMA HLA-DOA HLA-DPA1 HLA-DPB1 HLA-DQB1 HLA-DRA HLA-DRB1 HLA-DRB5 HLA-E HLA-F HLA-G HM13 HMCN1 HMMR HOMER3 HRH1 HRH4 HS2ST1 HSD11B1 HSD17B2 HSD17B7 HSP90AA1 HSP90AB1 HSPA8 HTR1D HTR2B HTR3B HTR7 HYAL2 HYCC1 HYCC2 HYLS1 ICAM1 ICAM2 ICAM3 ICAM4 ICAM5 ICOSLG IFIT5 IFITM1 IFITM2 IFITM3 IFNAR1 IFNAR2 IFNGR1 IFNGR2 IFNLR1 IGDCC3 IGDCC4 IGF1R IGF2R IGFLR1 IGLL1 IGSF3 IGSF6 IGSF8 IGSF9 IGSF9B IKBIP IL10RB IL11RA IL12RB2 IL13RA1 IL15RA IL17RA IL17RB IL17RC IL17RD IL17RE IL1R1 IL1R2 IL1RAP IL1RAPL1 IL20RA IL20RB IL22RA1 IL27RA IL2RG IL31RA IL36R IL3RA IL4R IL6R IL6ST IL7R ILDR1 ILK INAFM2 INSR IQGAP1 IRS1 ITFG1 ITGA1 ITGA10 ITGA11 ITGA2 ITGA2B ITGA3 ITGA5 ITGA6 ITGA7 ITGAE ITGAV ITGB1 ITGB2 ITGB3 ITGB4 ITGB5 ITGB6 ITGB8 ITM2B ITM2C ITPR1 ITPR3 ITPRIP ITSN1 IZUMO1 JAG1 JAG2 JAM3 JPH1 JPH2 JUP KANK1 KCNA7 KCNB1 KCNC1 KCNC3 KCNC4 KCND1 KCNE1 KCNE3 KCNE5 KCNG1 KCNH1 KCNH3 KCNJ14 KCNJ15 KCNJ6 KCNK1 KCNK12 KCNK2 KCNK3 KCNK4 KCNK6 KCNK7 KCNMA1 KCNMB1 KCNMB3 KCNMB4 KCNN4 KCNQ1 KCNQ5 KCNS3 KDR KIAA0319 KIAA0319L KIAA1549 KIAA1549L KITLG KLRC2 KLRC3 KLRD1 KLRG1 KLRG2 KLRK1 KMT2E KREMEN1 KREMEN2 L1CAM LAG3 LAIR1 LAMP1 LAMP2 LAMP3 LAMTOR1 LANCL2 LAT LAX1 LAYN LCP1 LDLR LDLRAD3 LEPR LGR4 LGR5 LHFPL2 LHFPL4 LHFPL5 LIFR LILRB3 LIMA1 LIME1 LIN7C LIPH LMAN2 LMBR1 LMBR1L LMBRD1 LMBRD2 LMF2 LMTK1 LMTK2 LNPEP LPAR1 LPAR2 LPAR4 LPAR5 LPL LPP LRFN1 LRFN3 LRFN4 LRIG1 LRIG2 LRIG3 LRP1 LRP10 LRP11 LRP12 LRP1B LRP2 LRP3 LRP4 LRP5 LRP6 LRP8 LRPAP1 LRRC15 LRRC19 LRRC26 LRRC32 LRRC37A LRRC37A2 LRRC37A3 LRRC4 LRRC8A LRRC8B LRRC8C LRRC8D LRRC8E LRRN1 LRRN2 LRRN4 LRRTM2 LSAMP LSMEM1 LSP1 LSR LTA LTB LTB4R LTB4R2 LTBR LTK LVRN LY6D LY6E LY6K LY75 LY96 LYN LYPD1 LYPD3 LYPD6 LYPD6B LYSMD3 LZTS1 MACF1 MADCAM1 MAGI1 MAGI2 MAGI3 MAGT1 MAL2 MAMDC4 MANSC1 MAP3K12 MAP4 MAPKAP1 MAPT MARCHF1 MARCKS MARK2 MARK3 MARVELD2 MAS1 MBP MC1R MCAM MCOLN1 MCOLN3 MCTP2 MDGA1 MEGF8 MEGF9 MEP1B MERTK MET MFAP3 MFAP3L MFGE8 MFNG MFSD1 MFSD11 MFSD12 MFSD2A MFSD2B MFSD6 MFSD8 MGAM MGAT5B MGST2 MIB1 MICA MICB MILR1 MIP MMD MME MMGT1 MMP14 MMP15 MMP16 MMP24 MPL MPP1 MPP7 MPZ MPZL1 MPZL2 MPZL3 MR1 MRC2 MRGPRF MSLN MSN MST1R MTM1 MUC1 MUC12 MUC20 MUC3A MUC4 MUSK MXRA8 MYADM MYH9 MYLK MYO10 MYO1C MYO1G MYO6 MYOF NAGPA NCAM2 NCKAP1 NCOR2 NCR3LG1 NCS1 NCSTN NEDD4 NEGR1 NEO1 NETO2 NEU1 NF2 NFASC NGFR NHERF1 NHERF2 NHS NINJ1 NIPAL1 NIPAL2 NKAIN1 NKTR NLGN1 NLGN2 NLGN3 NLGN4X NOMO1 NOMO3 NOS3 NOTCH1 NOTCH2 NOTCH3 NOTCH4 NPDC1 NPR1 NPR2 NPR3 NPTN NPTXR NPY1R NRCAM NRG1 NRG2 NRG4 NRP1 NRP2 NRROS NRXN3 NT5E NTNG2 NTRK2 NTSR1 NUP210 OCLN OGT OMG OPN3 OPRL1 OR10A2 OR10G3 OR10H1 OR11G2 OR2A7 OR2AG2 OR2B6 OR2D2 OR3A3 OR4D9 OR51B5 OR51M1 OR52I1 OR5H14 OR6A2 OR7A17 OR7C1 ORAI3 OSBPL6 OSCAR OSCP1 OSMR OSTM1 OXTR P2RX4 P2RX6 P2RY10 P2RY11 P2RY2 P2RY6 P4HB PACSIN2 PACSIN3 PAG1 PAK1 PALM PALS1 PAM PANX1 PANX2 PAQR8 PARD3 PARD6A PARD6B PARD6G PARM1 PCDH1 PCDH10 PCDH11X PCDH20 PCDH7 PCDH9 PCDHA10 PCDHB10 PCDHB11 PCDHB12 PCDHB13 PCDHB14 PCDHB16 PCDHB2 PCDHB4 PCDHB9 PCDHGA1 PCDHGA10 PCDHGA11 PCDHGA12 PCDHGA2 PCDHGA4 PCDHGA5 PCDHGA6 PCDHGA7 PCDHGA8 PCDHGA9 PCDHGB1 PCDHGB2 PCDHGB3 PCDHGB4 PCDHGB5 PCDHGB6 PCDHGB7 PCDHGC3 PDCD1LG2 PDE2A PDE4A PDGFC PDGFRA PDGFRB PDLIM5 PEAR1 PECAM1 PGAP1 PGAP6 PGRMC2 PHEX PI4K2A PI4KA PICALM PICK1 PIEZO1 PIGB PIGN PIGW PIK3AP1 PIK3C2A PIK3IP1 PILRA PILRB PIP5K1A PITPNM3 PKD1 PKD2 PKN1 PKN2 PKP2 PKP3 PKP4 PLA2G2A PLA2R1 PLAUR PLB1 PLBD2 PLCD3 PLD1 PLD3 PLD4 PLEK2 PLEKHH2 PLP2 PLSCR1 PLSCR4 PLXDC1 PLXDC2 PLXNA1 PLXNA2 PLXNA3 PLXNA4 PLXNB1 PLXNB2 PLXNB3 PLXNC1 PLXND1 PMEPA1 PMP22 PNPLA2 PODXL PODXL2 POMK POMT1 POMT2 PON2 POPDC2 PPP1R16A PPP1R9B PREX1 PRKCA PRKCH PRLR PRNP PROCR PROM2 PRR7 PRRG1 PRRT2 PRRT3 PRRT4 PRSS8 PRTG PRX PSCA PSD PSD4 PSEN1 PSEN2 PSENEN PTAFR PTCH1 PTCH2 PTCHD1 PTGER1 PTGER2 PTGER3 PTGER4 PTGFR PTGFRN PTH1R PTK2 PTK2B PTK6 PTK7 PTPN13 PTPN22 PTPN4 PTPRA PTPRB PTPRE PTPRF PTPRG PTPRH PTPRJ PTPRK PTPRM PTPRN2 PTPRQ PTPRR PTPRS PTPRU PTPRZ1 PVR PXK QRFPR QSOX2 RAB11A RAB11FIP2 RAB13 RAB23 RAB25 RAB35 RAB3B RAB5C RAB8A RAC1 RAC3 RAET1E RAET1G RAET1L RALA RAMP1 RAPH1 RAPSN RASA3 RASA4B RASD1 RASD2 RASGRP1 RDX RECK RELL1 RELT REPS1 RET RGMB RGS2 RHAG RHBDF2 RHBDL2 RHCE RHD RHOA RHOB RHOBTB2 RHOC RHOJ RIMS2 RIPK1 RND1 RNF128 RNF13 RNF149 RNF43 ROBO1 ROBO3 ROBO4 ROM1 ROR1 ROR2 RP2 RPRML RPSA RRAD RRH RTN4 RTN4R RTN4RL1 RTN4RL2 RXFP4 RYK RYR2 RYR3 S100A6 S1PR1 S1PR2 S1PR3 S1PR4 S1PR5 SC5D SCAMP1 SCAMP4 SCAMP5 SCARA5 SCARB1 SCARB2 SCARF1 SCARF2 SCART1 SCIMP SCN1B SCN2B SCN3A SCN5A SCN9A SCNN1A SCNN1D SCRIB SCUBE3 SDC1 SDC2 SDC3 SDC4 SDCBP SDCBP2 SDK1 SDK2 SECTM1 SEL1L3 SELPLG SEMA4A SEMA4B SEMA4C SEMA4D SEMA4F SEMA4G SEMA5A SEMA6A SEMA6B SEMA6C SEMA7A SERINC1 SERINC2 SERINC3 SERINC5 SEZ6 SEZ6L2 SGCB SGCE SGMS2 SH2B2 SHC4 SHH SHROOM2 SIDT2 SIGIRR SIGLEC15 SIRPA SIRPB1 SKAP1 SLAMF7 SLAMF9 SLC10A4 SLC10A5 SLC11A1 SLC11A2 SLC12A2 SLC12A4 SLC12A5 SLC12A6 SLC12A7 SLC12A8 SLC12A9 SLC13A3 SLC14A2 SLC15A1 SLC15A2 SLC15A3 SLC15A4 SLC16A1 SLC16A10 SLC16A12 SLC16A2 SLC16A3 SLC16A4 SLC16A5 SLC16A6 SLC16A7 SLC17A5 SLC17A9 SLC18A2 SLC18B1 SLC19A1 SLC19A2 SLC1A1 SLC1A2 SLC1A3 SLC1A4 SLC1A5 SLC1A7 SLC20A1 SLC20A2 SLC22A1 SLC22A13 SLC22A14 SLC22A17 SLC22A23 SLC22A3 SLC22A4 SLC22A5 SLC23A2 SLC23A3 SLC24A3 SLC26A1 SLC26A11 SLC26A2 SLC26A4 SLC26A6 SLC26A8 SLC27A1 SLC28A2 SLC28A3 SLC29A1 SLC29A2 SLC29A3 SLC29A4 SLC2A1 SLC2A10 SLC2A11 SLC2A12 SLC2A13 SLC2A14 SLC2A3 SLC2A4 SLC2A5 SLC2A6 SLC2A8 SLC2A9 SLC30A1 SLC30A10 SLC30A5 SLC31A1 SLC31A2 SLC34A3 SLC35A5 SLC35G2 SLC35G5 SLC36A1 SLC36A4 SLC38A1 SLC38A11 SLC38A12 SLC38A2 SLC38A4 SLC38A5 SLC38A6 SLC38A7 SLC39A1 SLC39A10 SLC39A14 SLC39A4 SLC39A6 SLC39A8 SLC39A9 SLC3A1 SLC3A2 SLC40A1 SLC41A1 SLC41A2 SLC41A3 SLC43A1 SLC43A2 SLC43A3 SLC44A1 SLC44A2 SLC44A3 SLC44A4 SLC44A5 SLC45A1 SLC45A2 SLC45A4 SLC46A1 SLC46A3 SLC47A1 SLC4A1 SLC4A11 SLC4A2 SLC4A4 SLC4A7 SLC4A8 SLC51A SLC52A2 SLC52A3 SLC5A11 SLC5A3 SLC5A6 SLC67A1 SLC6A13 SLC6A14 SLC6A16 SLC6A20 SLC6A4 SLC6A6 SLC6A8 SLC6A9 SLC7A1 SLC7A11 SLC7A14 SLC7A2 SLC7A4 SLC7A5 SLC7A6 SLC7A7 SLC7A8 SLC8A1 SLC8B1 SLC9A1 SLC9A2 SLC9A3 SLC9A6 SLC9A7 SLC9A9 SLC9D1 SLCO1B3 SLCO2A1 SLCO3A1 SLCO4A1 SLCO4C1 SLITRK4 SLITRK6 SMAGP SMAP1 SMIM1 SMO SMPD1 SMPDL3B SNAP23 SNAP29 SNX9 SORBS1 SORCS2 SORL1 SORT1 SPG11 SPHK1 SPINT1 SPINT2 SPN SPPL2A SPPL2B SPPL3 SRC SRD5A3 SSH1 SSPN SSTR2 ST14 ST3GAL5 ST8SIA4 STAMBP STAMBPL1 STEAP1 STEAP2 STEAP3 STEAP4 STIM1 STOM STRC STT3A STX1A STX2 STX3 STX4 STX6 STYK1 SUCO SULF2 SUSD1 SUSD2 SUSD3 SUSD4 SUSD6 SV2A SVIL SVOP SVOPL SYMPK SYNE2 SYPL1 SYT15 SYT8 SYTL1 SYTL2 TACSTD2 TAPBPL TAS1R3 TAS2R10 TAS2R13 TAS2R14 TAS2R19 TAS2R20 TAS2R30 TAS2R31 TAS2R4 TAS2R43 TAS2R46 TAS2R5 TBC1D30 TBXA2R TCAF2 TCHP TCIRG1 TCTN2 TCTN3 TEC TENM2 TENM3 TENM4 TFPI TFR2 TFRC TGFA TGFBR1 TGFBR2 TGFBR3 TGOLN2 THBD THBS1 TIAM1 TICAM2 TIE1 TJP1 TJP2 TJP3 TLN1 TLR1 TLR2 TLR4 TLR5 TLR6 TM2D1 TM2D3 TM4SF1 TM7SF3 TM9SF1 TM9SF2 TM9SF3 TM9SF4 TMC7 TMED1 TMED10 TMED4 TMEFF1 TMEM106A TMEM117 TMEM123 TMEM127 TMEM131 TMEM132A TMEM144 TMEM145 TMEM150A TMEM154 TMEM156 TMEM161A TMEM171 TMEM179B TMEM181 TMEM182 TMEM184A TMEM184B TMEM184C TMEM219 TMEM231 TMEM245 TMEM25 TMEM255B TMEM259 TMEM37 TMEM63A TMEM63B TMEM63C TMEM64 TMEM67 TMEM87B TMEM8B TMEM97 TMPRSS2 TMPRSS5 TMPRSS7 TMPRSS9 TMX3 TNFRSF10A TNFRSF10B TNFRSF10C TNFRSF10D TNFRSF11A TNFRSF12A TNFRSF13C TNFRSF14 TNFRSF18 TNFRSF19 TNFRSF1A TNFRSF1B TNFRSF21 TNFRSF25 TNFRSF9 TNFSF10 TNFSF12 TNFSF13B TNFSF15 TNFSF4 TNFSF9 TNK2 TOLLIP TP53I13 TPBG TPCN1 TPRA1 TRABD2A TRIP6 TRPC3 TRPC6 TRPM2 TRPM3 TRPM4 TRPV1 TRPV2 TRPV3 TRPV4 TRPV6 TSG101 TSHR TSPAN1 TSPAN10 TSPAN12 TSPAN13 TSPAN14 TSPAN15 TSPAN17 TSPAN19 TSPAN2 TSPAN3 TSPAN31 TSPAN33 TSPAN4 TSPAN5 TSPAN6 TSPAN8 TSPAN9 TTC17 TTC7B TTYH1 TTYH2 TTYH3 TULP1 TULP3 TUSC3 TXNDC15 TYRO3 UBE2D3 UGT8 ULBP2 ULBP3 UNC5B UNC93A UNC93B1 UPK1A UPK2 UPK3A USP8 UST UTRN VAMP5 VAMP7 VAMP8 VAPA VASN VASP VDAC1 VIPR1 VIPR2 VLDLR VN1R1 VNN1 VPS28 VSIG1 VSIG10 VSIG10L VSIG2 VSIG8 VSTM1 VSTM4 VSTM5 VTCN1 WDR13 WWP1 XK XKR8 XPR1 YES1 YIPF3 ZACN ZDHHC11 ZDHHC20 ZDHHC23 ZDHHC4 ZDHHC5 ZFYVE27 ZNRF3 ZP3
Column: media-2.csv--genes

Genes (2157): AAK1 AAMP ABCA1 ABCA10 ABCA13 ABCA2 ABCA3 ABCA4 ABCA5 ABCA6 ABCA7 ABCB1 ABCB11 ABCB5 ABCB6 ABCC1 ABCC10 ABCC11 ABCC2 ABCC3 ABCC4 ABCC5 ABCC6 ABCC8 ABCC9 ABCG1 ABCG2 ABCG4 ABCG8 ABHD2 ABI1 ACE ACHE ACKR2 ACKR3 ACP3 ACTN1 ACVR1 ACVR1B ACVR1C ACVR2A ACVR2B ADA ADAM10 ADAM11 ADAM12 ADAM15 ADAM17 ADAM19 ADAM21 ADAM22 ADAM23 ADAM32 ADAM8 ADAM9 ADAP1 ADAP2 ADCY1 ADCY2 ADCY3 ADCY4 ADCY5 ADCY6 ADCY7 ADCY9 ADCYAP1R1 ADD1 ADD2 ADD3 ADGRA2 ADGRA3 ADGRB1 ADGRB2 ADGRD1 ADGRD2 ADGRE1 ADGRE2 ADGRE5 ADGRF3 ADGRG1 ADGRG2 ADGRG6 ADGRL1 ADGRL2 ADGRL3 ADGRV1 ADIPOR1 ADIPOR2 ADORA1 ADORA2A ADORA2B ADRA1B ADRA1D ADRA2A ADRA2B ADRA2C ADRB1 AGER AGRN AGTR1 AHNAK AHNAK2 AJAP1 AKAP11 ALCAM ALG10B ALK ALPL AMER1 AMER2 AMIGO1 AMIGO2 AMOT AMPH ANGPT1 ANK2 ANK3 ANKH ANKRD13A ANKS1B ANO1 ANO2 ANO3 ANO4 ANO5 ANO6 ANO7 ANO9 ANOS1 ANPEP ANTXR1 ANTXR2 ANXA1 ANXA13 AOC3 AP2M1 AP2S1 APBB1 APBB1IP APCDD1 APLP1 APLP2 APP AQP1 AQP10 AQP3 AQP5 AQP8 AQP9 ARAP1 ARC AREG ARF1 ARF6 ARL4A ARL4C ARL4D ARL6 ART4 ASAH2 ASGR1 ASIC1 ASIC3 ASIC4 ASPH ASTN1 ASTN2 ATP10A ATP10D ATP11A ATP11C ATP13A1 ATP13A2 ATP13A3 ATP1A1 ATP1A2 ATP1A3 ATP1B1 ATP1B2 ATP1B3 ATP2B1 ATP2B2 ATP2B3 ATP2B4 ATP2C2 ATP6V0A1 ATP6V0A2 ATP7A ATP7B ATP8A1 ATP8A2 ATP8B1 ATP8B2 ATP8B3 ATP8B4 ATRAID ATRN AVPR2 AXL B2M B3GNT3 B4GALT1 B4GALT5 BACE1 BACE2 BAMBI BASP1 BBS1 BBS2 BBS9 BCAM BCAP31 BDKRB1 BDKRB2 BEST1 BEST2 BEST3 BEST4 BFSP1 BMPR1A BMPR1B BMPR2 BOC BPNT2 BRICD5 BSG BST1 BST2 BTC BTN2A1 BTN2A2 BTN3A1 BTN3A2 BTN3A3 BTNL3 BTNL8 BTNL9 C11orf24 C11orf87 C19orf18 C1QBP C1QTNF1 C1orf159 C1orf162 C5AR2 C6orf89 CA12 CA9 CACHD1 CACNA1A CACNA1B CACNA1C CACNA1D CACNA1G CACNA1H CACNA2D1 CACNA2D2 CACNB2 CACNG2 CACNG4 CACNG8 CADM1 CADM2 CADM4 CALHM2 CALN1 CALR CALY CAMK2A CAMK2B CAMK2D CAMK2G CANT1 CAP2 CAPNS1 CAV1 CAV2 CCNY CCR1 CCR10 CCR6 CCRL2 CD101 CD109 CD14 CD151 CD160 CD163 CD163L1 CD164 CD177 CD1D CD22 CD226 CD24 CD248 CD274 CD276 CD302 CD320 CD33 CD34 CD37 CD38 CD3G CD40 CD44 CD46 CD47 CD55 CD58 CD59 CD6 CD63 CD68 CD70 CD72 CD79B CD81 CD82 CD83 CD84 CD8A CD9 CD96 CD99 CD99L2 CDC42 CDC42EP1 CDC42SE1 CDC42SE2 CDC50A CDC50B CDCP1 CDH1 CDH11 CDH13 CDH15 CDH18 CDH19 CDH2 CDH24 CDH26 CDH3 CDH4 CDH6 CDH8 CDHR3 CDIPT CDK16 CDK5 CDON CEACAM1 CEACAM19 CELSR1 CELSR2 CELSR3 CFAP95 CFLAR CGN CHIC2 CHODL CHPF2 CHRM3 CHRM5 CHRNA10 CHRNA3 CHRNA4 CHRNA5 CHRNA7 CHRNA9 CHRNB1 CHRNE CHST3 CIB1 CKAP4 CLCA2 CLCN2 CLCN5 CLCN6 CLDN1 CLDN11 CLDN12 CLDN15 CLDN23 CLDN3 CLDN4 CLDN5 CLDN6 CLDN7 CLDN9 CLDND1 CLEC2B CLEC2D CLEC4A CLIC4 CLMP CLN3 CLPTM1 CLPTM1L CLSTN1 CLSTN2 CLSTN3 CLTC CMKLR2 CNNM1 CNNM2 CNNM3 CNNM4 CNR1 CNR2 CNST CNTFR CNTN1 CNTN2 CNTN3 CNTN4 CNTN5 CNTNAP1 CNTNAP2 CNTNAP3 CNTNAP3B COL13A1 COL17A1 COL23A1 COL6A2 COLEC12 CPAMD8 CPD CPM CRB1 CRB2 CRB3 CRIM1 CRLF2 CSF1 CSF1R CSF2RA CSMD1 CSMD2 CSPG4 CSPG5 CTNNA1 CTNNB1 CTNND1 CTNS CUBN CX3CL1 CX3CR1 CXADR CXCL16 CXCR4 CXCR5 CYBA CYBB CYSLTR1 CYTH1 CYTH2 CYYR1 DAB2IP DAG1 DAGLA DAGLB DCBLD1 DCBLD2 DCHS1 DCHS2 DCST2 DCT DDR1 DDR2 DGCR2 DGKG DIAPH1 DISP2 DLG1 DLG2 DLG4 DLG5 DLK2 DLL1 DLL3 DLL4 DMD DNAJB4 DNAJC9 DNER DNM2 DPP4 DPP6 DPY19L4 DRD2 DRD4 DSC2 DSC3 DSG2 DSG3 DSP DUOX1 DUOXA1 DUSP15 DYNC2H1 DYSF ECE1 ECSCR EDA EDNRA EEF1A1 EFCAB14 EFNA1 EFNA2 EFNA3 EFNA4 EFNA5 EFNB1 EFNB2 EFNB3 EFR3A EGF EGFR EHD1 EHD2 EHD3 ELAPOR1 ELAPOR2 ELFN1 ELFN2 EMB EMP1 EMP2 EMP3 ENG ENO1 ENOX1 ENOX2 ENPEP ENPP1 ENPP4 ENPP5 ENTPD1 ENTPD3 ENTREP3 EPB41 EPB41L1 EPB41L2 EPB41L3 EPCAM EPGN EPHA1 EPHA10 EPHA2 EPHA4 EPHA5 EPHA6 EPHA7 EPHA8 EPHB1 EPHB2 EPHB3 EPHB4 EPHB6 EPOR EPS8L2 ERBB2 ERBB3 ERC1 EREG ERMAP ERMP1 ERVMER34-1 ESAM ESYT1 ESYT2 ESYT3 ETNK1 EVA1A EVA1C EVI2B EXOC1 EXOC7 EZR F11R F2R F2RL1 F2RL2 F2RL3 F3 FADD FAM171A1 FAM171A2 FAM171B FAM174A FAM174B FAP FAS FAT1 FAT3 FAT4 FCER1G FCGR2A FCGRT FCHSD2 FCMR FCRL2 FER FES FFAR1 FFAR2 FFAR4 FGFR1 FGFR2 FGFR3 FGFR4 FGFRL1 FKRP FLNA FLOT1 FLRT1 FLRT2 FLRT3 FLT1 FLT3 FLT3LG FLT4 FLVCR1 FLVCR2 FNDC4 FNDC5 FOLH1 FRAS1 FREM2 FRS2 FURIN FXYD5 FYN FZD1 FZD10 FZD2 FZD3 FZD4 FZD5 FZD6 FZD7 FZD8 FZD9 GAB2 GABBR1 GABBR2 GABRA2 GABRA3 GABRA4 GABRA5 GABRB3 GABRD GABRE GABRG2 GABRG3 GABRQ GABRR2 GALNT10 GALR1 GALR2 GALR3 GAP43 GCC1 GDPD2 GDPD5 GEM GFRA1 GGCX GGT1 GGT5 GGT7 GHR GINM1 GIPR GJA1 GJA3 GJA9 GJB2 GJB3 GJC1 GJC2 GJC3 GLDN GLG1 GLIPR1 GLP2R GLRA3 GLRB GNAI1 GNAI2 GNAI3 GNAQ GNAS GNB1 GOLM1 GP1BB GP2 GP6 GPBAR1 GPC1 GPC3 GPC4 GPC5 GPER1 GPM6A GPM6B GPNMB GPR107 GPR108 GPR12 GPR135 GPR137B GPR137C GPR143 GPR146 GPR153 GPR155 GPR156 GPR157 GPR158 GPR160 GPR161 GPR162 GPR173 GPR176 GPR18 GPR180 GPR183 GPR19 GPR20 GPR22 GPR27 GPR3 GPR35 GPR37 GPR39 GPR52 GPR62 GPR63 GPR68 GPR75 GPR78 GPR82 GPR85 GPR87 GPRC5A GPRC5B GPRC5C GPRIN1 GRAMD1A GRAMD1B GRAMD1C GRB7 GRIA1 GRID1 GRIK2 GRIK3 GRIK4 GRIK5 GRIN1 GRIN2A GRIN2C GRIN2D GRK5 GRM1 GRM2 GRM7 GRPR GSG1L GYPC HAS2 HAVCR2 HBEGF HCAR2 HCAR3 HCK HCN2 HCN3 HCN4 HCST HEG1 HEPH HFE HHIP HLA-A HLA-B HLA-C HLA-DMA HLA-DPA1 HLA-DRA HLA-DRB1 HLA-E HLA-F HM13 HMCN1 HMMR HOMER3 HRH1 HRH2 HRH4 HS2ST1 HSD17B7 HSP90AA1 HSP90AB1 HSPA8 HTR1D HTR3A HTR3B HTR6 HTR7 HYAL2 HYCC1 HYCC2 HYLS1 ICAM1 ICAM2 ICAM3 ICAM5 ICOSLG IFIT5 IFITM2 IFITM3 IFNAR1 IFNAR2 IFNGR1 IFNGR2 IFNLR1 IGDCC3 IGDCC4 IGF1R IGF2R IGFLR1 IGLL1 IGSF1 IGSF11 IGSF3 IGSF5 IGSF6 IGSF8 IGSF9 IGSF9B IKBIP IL10RA IL10RB IL11RA IL12RB2 IL13RA1 IL13RA2 IL15RA IL17RA IL17RB IL17RC IL17RD IL17RE IL18R1 IL1R1 IL1RAP IL20RA IL20RB IL27RA IL2RG IL31RA IL33R IL4R IL6R IL6ST IL7R IL9R ILK INAFM2 INSR IQGAP1 IRS1 ISLR2 ITFG1 ITGA1 ITGA10 ITGA11 ITGA2 ITGA2B ITGA3 ITGA4 ITGA5 ITGA6 ITGA7 ITGA8 ITGA9 ITGAE ITGAM ITGAV ITGAX ITGB1 ITGB3 ITGB4 ITGB5 ITGB6 ITGB7 ITGB8 ITM2B ITM2C ITPR1 ITPR3 ITPRIP ITSN1 IYD IZUMO1 JAG1 JAG2 JAM2 JAM3 JPH1 JPH2 JPH3 JUP KANK1 KCNA1 KCNA2 KCNA3 KCNA7 KCNB1 KCNC1 KCNC3 KCNC4 KCND1 KCND3 KCNE1 KCNE2 KCNE5 KCNG1 KCNG2 KCNG3 KCNG4 KCNH1 KCNH2 KCNH3 KCNH5 KCNJ10 KCNJ12 KCNJ14 KCNJ2 KCNJ3 KCNJ6 KCNK1 KCNK12 KCNK2 KCNK3 KCNK4 KCNK5 KCNK6 KCNK7 KCNK9 KCNMA1 KCNMB1 KCNMB3 KCNMB4 KCNN2 KCNN4 KCNQ1 KCNQ2 KCNQ3 KCNQ4 KCNQ5 KCNS2 KCNS3 KCNT2 KCNU1 KCNV1 KDR KIAA0319 KIAA0319L KIAA1549 KIAA1549L KIRREL2 KIRREL3 KISS1R KIT KITLG KLRC2 KLRC3 KLRD1 KLRG1 KLRG2 KLRK1 KMT2E KREMEN1 KREMEN2 L1CAM LAG3 LAIR1 LAMP1 LAMP2 LAMP3 LAMP5 LAMTOR1 LANCL2 LAT LAX1 LAYN LCK LCP1 LDLR LDLRAD3 LEPR LGR4 LHCGR LHFPL2 LHFPL4 LHFPL5 LIFR LILRB1 LILRB3 LILRB5 LIMA1 LIME1 LIN7C LINGO1 LINGO2 LIPH LMAN2 LMBR1 LMBR1L LMBRD1 LMBRD2 LMF2 LMTK1 LMTK2 LNPEP LPAR1 LPAR2 LPAR3 LPAR4 LPAR5 LPAR6 LPL LPO LPP LRFN1 LRFN3 LRFN4 LRIG1 LRIG2 LRIG3 LRIT3 LRP1 LRP10 LRP11 LRP12 LRP1B LRP3 LRP4 LRP5 LRP6 LRP8 LRPAP1 LRRC15 LRRC26 LRRC32 LRRC37A LRRC37A2 LRRC37A3 LRRC4 LRRC4B LRRC8A LRRC8B LRRC8C LRRC8D LRRC8E LRRN1 LRRN2 LRRN3 LRRN4CL LRRTM2 LRTM1 LSAMP LSMEM1 LSP1 LSR LTA LTB LTB4R LTB4R2 LTBR LTK LVRN LY6D LY6E LY6H LY6K LY96 LYN LYPD1 LYPD3 LYPD5 LYPD6 LYPD6B LYPD8 LYSMD3 LZTS1 MACF1 MADCAM1 MAG MAGI1 MAGI2 MAGI3 MAGT1 MAL2 MAMDC4 MANSC1 MAP3K12 MAP4 MAPKAP1 MAPT MARCHF1 MARCKS MARCO MARK2 MARK3 MARVELD2 MAS1 MBP MC1R MC5R MCAM MCOLN1 MCOLN3 MCTP2 MDGA1 MDGA2 MEGF10 MEGF11 MEGF8 MEGF9 MERTK MET MFAP3 MFAP3L MFGE8 MFNG MFSD1 MFSD11 MFSD12 MFSD2A MFSD2B MFSD6 MFSD8 MGAM MGAT5B MGST2 MIB1 MICA MICB MILR1 MIP MLC1 MMD MME MMGT1 MMP14 MMP15 MMP16 MMP24 MPP1 MPP7 MPZ MPZL1 MPZL2 MPZL3 MR1 MRAP2 MRC1 MRC2 MSLN MSN MSR1 MST1R MTM1 MUC1 MUC12 MUC16 MUC20 MUC3A MUC4 MXRA8 MYADM MYH9 MYLK MYO10 MYO1C MYO1G MYO6 MYOF NAGPA NCAM1 NCAM2 NCKAP1 NCMAP NCOR2 NCR3 NCR3LG1 NCS1 NCSTN NEDD4 NEGR1 NEO1 NETO2 NEU1 NEURL1 NF2 NFAM1 NFASC NHERF1 NHERF2 NHS NINJ1 NIPAL1 NIPAL2 NIPAL4 NKAIN1 NKAIN3 NKTR NLGN1 NLGN2 NLGN3 NLGN4X NOD2 NOMO1 NOMO3 NOS1 NOS3 NOTCH1 NOTCH2 NOTCH3 NOTCH4 NPC1L1 NPDC1 NPFFR1 NPHS1 NPR1 NPR2 NPR3 NPTN NPTXR NPY1R NRCAM NRG1 NRG2 NRG3 NRG4 NRP1 NRP2 NRROS NRXN1 NRXN2 NRXN3 NT5E NTM NTNG1 NTNG2 NTRK1 NTRK2 NTRK3 NTSR1 NTSR2 NUP210 OCLN OGT OLR1 OPN3 OPRD1 OPRK1 OPRL1 OR10G3 OR10H5 OR1N2 OR2AG2 OR2B6 OR3A2 OR4D1 OR4D9 OR51M1 OR52A1 OR52I1 OR56A4 OR5AU1 OR5H14 OR5K1 OR6A2 OR6C4 OR7A17 OR7E24 ORAI3 OSBPL6 OSCP1 OSMR OSTM1 OTOG OXTR P2RX1 P2RX3 P2RX4 P2RX6 P2RX7 P2RY1 P2RY11 P2RY2 P2RY6 P4HB PACSIN2 PACSIN3 PAG1 PAK1 PALM PALM3 PALS1 PAM PANX1 PANX2 PAQR8 PAQR9 PARD3 PARD6A PARD6B PARD6G PARM1 PCDH1 PCDH10 PCDH11X PCDH18 PCDH19 PCDH7 PCDH9 PCDHA1 PCDHA10 PCDHA11 PCDHA12 PCDHA4 PCDHA5 PCDHA9 PCDHAC1 PCDHAC2 PCDHB10 PCDHB11 PCDHB12 PCDHB13 PCDHB14 PCDHB15 PCDHB16 PCDHB2 PCDHB3 PCDHB4 PCDHB5 PCDHB6 PCDHB8 PCDHB9 PCDHGA1 PCDHGA10 PCDHGA11 PCDHGA12 PCDHGA2 PCDHGA4 PCDHGA5 PCDHGA6 PCDHGA7 PCDHGA8 PCDHGA9 PCDHGB1 PCDHGB3 PCDHGB5 PCDHGB6 PCDHGB7 PCDHGC3 PDCD1LG2 PDE2A PDE4A PDGFC PDGFRA PDGFRB PDLIM5 PDPN PEAR1 PECAM1 PGAP1 PGAP6 PGRMC2 PHEX PI4K2A PI4KA PIANP PICALM PICK1 PIEZO1 PIEZO2 PIGB PIGN PIGW PIK3AP1 PIK3C2A PIK3IP1 PILRA PILRB PIP5K1A PITPNM3 PKD1 PKD2 PKN1 PKN2 PKP2 PKP3 PKP4 PLA2R1 PLAUR PLB1 PLBD2 PLCD3 PLD1 PLD3 PLD4 PLEK2 PLEKHH2 PLIN4 PLP2 PLSCR1 PLSCR4 PLXDC1 PLXDC2 PLXNA1 PLXNA2 PLXNA3 PLXNA4 PLXNB1 PLXNB2 PLXNB3 PLXNC1 PLXND1 PMEPA1 PMP22 PNPLA2 PODXL PODXL2 POMK POMT1 POMT2 PON2 POPDC1 POPDC2 PPP1R16A PPP1R16B PPP1R9B PREX1 PRIMA1 PRKCA PRKCH PRKD1 PRLR PRMT8 PRNP PROCR PROKR1 PROM2 PRR7 PRRG1 PRRT2 PRRT3 PRRT4 PRSS21 PRSS8 PRTG PRX PSCA PSD4 PSEN1 PSEN2 PSENEN PTAFR PTCH1 PTCH2 PTCHD4 PTGDR2 PTGER1 PTGER2 PTGER3 PTGER4 PTGFR PTGFRN PTGIR PTH2R PTK2 PTK2B PTK6 PTK7 PTPN13 PTPN22 PTPN4 PTPRA PTPRB PTPRD PTPRE PTPRF PTPRG PTPRH PTPRJ PTPRK PTPRM PTPRN PTPRN2 PTPRO PTPRR PTPRS PTPRU PTPRZ1 PVR PVRIG PXK QRFPR QSOX2 RAB11A RAB11FIP2 RAB13 RAB23 RAB25 RAB35 RAB3B RAB5C RAB8A RAC1 RAC3 RAET1E RAET1G RAET1L RALA RAMP1 RAMP2 RAMP3 RAPH1 RAPSN RASA3 RASD1 RASD2 RASGRP1 RDX RECK RELL1 RELT REPS1 RET RGMA RGMB RGS2 RHAG RHBDF2 RHBDL2 RHCE RHCG RHD RHOA RHOB RHOBTB2 RHOC RIMS2 RIPK1 RND1 RNF13 RNF149 RNF150 RNF43 ROBO1 ROBO2 ROBO3 ROBO4 ROM1 ROR1 ROR2 RP2 RPRM RPRML RPSA RRAD RRH RTN4 RTN4R RTN4RL1 RTN4RL2 RYK RYR1 RYR2 RYR3 S100A6 S100A9 S1PR1 S1PR2 S1PR3 S1PR5 SC5D SCAMP1 SCAMP4 SCAMP5 SCARB1 SCARB2 SCARF1 SCARF2 SCART1 SCN1B SCN2A SCN3A SCN3B SCN5A SCN8A SCN9A SCNN1A SCNN1D SCRIB SCUBE3 SDC1 SDC2 SDC3 SDC4 SDCBP SDCBP2 SDK1 SDK2 SECTM1 SEL1L3 SELPLG SEMA4A SEMA4B SEMA4C SEMA4D SEMA4F SEMA4G SEMA5A SEMA6A SEMA6B SEMA6C SEMA6D SEMA7A SERINC1 SERINC2 SERINC3 SERINC5 SEZ6 SEZ6L2 SGCA SGCB SGCD SGCE SGMS2 SH2B2 SHANK1 SHC4 SHH SHISA8 SHISA9 SHROOM2 SIDT2 SIGIRR SIGLEC15 SIGLEC6 SIGLEC9 SIRPA SIRPB1 SIRPB2 SIRPG SKAP1 SLAMF7 SLAMF8 SLC10A4 SLC10A5 SLC11A1 SLC11A2 SLC12A2 SLC12A4 SLC12A5 SLC12A6 SLC12A7 SLC12A8 SLC12A9 SLC13A3 SLC13A4 SLC14A1 SLC14A2 SLC15A2 SLC15A3 SLC15A4 SLC16A1 SLC16A10 SLC16A12 SLC16A2 SLC16A3 SLC16A4 SLC16A5 SLC16A6 SLC16A7 SLC16A9 SLC17A5 SLC17A7 SLC17A9 SLC18B1 SLC19A1 SLC19A2 SLC19A3 SLC1A1 SLC1A2 SLC1A3 SLC1A4 SLC1A5 SLC1A6 SLC20A1 SLC20A2 SLC22A1 SLC22A13 SLC22A14 SLC22A17 SLC22A23 SLC22A3 SLC22A4 SLC22A5 SLC23A2 SLC23A3 SLC24A3 SLC24A4 SLC26A1 SLC26A11 SLC26A2 SLC26A4 SLC26A6 SLC26A8 SLC26A9 SLC27A1 SLC28A1 SLC28A2 SLC28A3 SLC29A1 SLC29A2 SLC29A3 SLC29A4 SLC2A1 SLC2A10 SLC2A11 SLC2A12 SLC2A13 SLC2A14 SLC2A3 SLC2A4 SLC2A6 SLC2A8 SLC2A9 SLC30A1 SLC30A5 SLC31A1 SLC31A2 SLC35A5 SLC35G2 SLC35G5 SLC36A1 SLC36A4 SLC38A1 SLC38A11 SLC38A12 SLC38A2 SLC38A3 SLC38A5 SLC38A6 SLC38A7 SLC39A1 SLC39A10 SLC39A14 SLC39A2 SLC39A4 SLC39A6 SLC39A8 SLC39A9 SLC3A1 SLC3A2 SLC40A1 SLC41A1 SLC41A2 SLC41A3 SLC43A1 SLC43A2 SLC43A3 SLC44A1 SLC44A2 SLC44A3 SLC44A4 SLC45A1 SLC45A4 SLC46A1 SLC46A3 SLC47A1 SLC47A2 SLC4A1 SLC4A11 SLC4A2 SLC4A4 SLC4A7 SLC4A8 SLC51A SLC52A1 SLC52A2 SLC52A3 SLC5A12 SLC5A2 SLC5A3 SLC5A5 SLC5A6 SLC67A1 SLC6A11 SLC6A12 SLC6A14 SLC6A15 SLC6A16 SLC6A17 SLC6A20 SLC6A3 SLC6A4 SLC6A6 SLC6A7 SLC6A8 SLC6A9 SLC7A1 SLC7A10 SLC7A11 SLC7A2 SLC7A5 SLC7A6 SLC7A8 SLC8A1 SLC8A2 SLC8B1 SLC9A1 SLC9A2 SLC9A3 SLC9A6 SLC9A7 SLC9A9 SLC9B2 SLC9D1 SLCO1B1 SLCO1B3 SLCO2A1 SLCO2B1 SLCO3A1 SLCO4A1 SLCO5A1 SLITRK2 SLITRK4 SLITRK5 SLITRK6 SMAGP SMAP1 SMIM1 SMO SMPD1 SMPDL3B SNAP23 SNAP29 SNCA SNTG2 SNX9 SORBS1 SORCS1 SORCS2 SORL1 SORT1 SPG11 SPHK1 SPINT1 SPINT2 SPN SPNS3 SPPL2A SPPL2B SPPL3 SRC SRD5A3 SSH1 SSPN SSTR1 SSTR2 ST14 ST3GAL5 ST6GALNAC3 ST8SIA4 STAMBP STAMBPL1 STEAP1 STEAP2 STEAP3 STEAP4 STIM1 STOM STRA6 STRC STT3A STX1A STX2 STX3 STX4 STX6 STYK1 SUCO SULF1 SULF2 SUSD1 SUSD2 SUSD3 SUSD4 SUSD6 SV2A SVIL SVOP SYK SYMPK SYNE2 SYPL1 SYT15 SYT6 SYT8 SYTL1 SYTL2 TACSTD2 TAPBPL TAS1R3 TAS2R10 TAS2R14 TAS2R19 TAS2R20 TAS2R30 TAS2R31 TAS2R39 TAS2R4 TAS2R43 TAS2R46 TBC1D30 TBXA2R TCAF2 TCHP TCIRG1 TCTN2 TCTN3 TEC TECTA TENM1 TENM2 TENM3 TFPI TFR2 TFRC TGFA TGFBR1 TGFBR2 TGFBR3 TGOLN2 THBD THBS1 THSD7A THY1 TIAM1 TICAM2 TIE1 TJP1 TJP2 TJP3 TLN1 TLR1 TLR2 TLR4 TLR5 TLR6 TM2D1 TM2D3 TM4SF1 TM6SF1 TM7SF3 TM9SF1 TM9SF2 TM9SF3 TM9SF4 TMC7 TMED1 TMED10 TMED4 TMEFF1 TMEFF2 TMEM106A TMEM108 TMEM117 TMEM123 TMEM127 TMEM131 TMEM132A TMEM132B TMEM144 TMEM145 TMEM150A TMEM154 TMEM156 TMEM161A TMEM171 TMEM179B TMEM181 TMEM182 TMEM184A TMEM184B TMEM184C TMEM204 TMEM219 TMEM231 TMEM245 TMEM25 TMEM255B TMEM259 TMEM37 TMEM63A TMEM63B TMEM63C TMEM64 TMEM67 TMEM87B TMEM8B TMEM97 TMPRSS2 TMPRSS5 TMPRSS7 TMPRSS9 TMX3 TNFRSF10A TNFRSF10B TNFRSF10C TNFRSF10D TNFRSF11A TNFRSF12A TNFRSF13C TNFRSF14 TNFRSF18 TNFRSF19 TNFRSF1A TNFRSF1B TNFRSF21 TNFRSF25 TNFRSF4 TNFRSF9 TNFSF12 TNFSF13B TNFSF14 TNFSF15 TNFSF4 TNFSF9 TNK2 TOLLIP TP53I13 TPBG TPCN1 TPRA1 TRABD2A TRABD2B TREM1 TRHDE TRIP6 TRPA1 TRPC3 TRPC4 TRPM1 TRPM2 TRPM3 TRPM4 TRPM8 TRPV1 TRPV2 TRPV3 TRPV4 TSG101 TSHR TSPAN1 TSPAN10 TSPAN12 TSPAN13 TSPAN14 TSPAN15 TSPAN17 TSPAN18 TSPAN2 TSPAN3 TSPAN31 TSPAN33 TSPAN4 TSPAN5 TSPAN6 TSPAN7 TSPAN9 TTC17 TTC7B TTYH1 TTYH2 TTYH3 TULP3 TUSC3 TXNDC15 TYRO3 UBE2D3 UGT8 ULBP1 ULBP2 ULBP3 UNC5A UNC5B UNC5C UNC93A UNC93B1 UPK1A UPK2 USH2A USP8 UST UTRN VAMP5 VAMP7 VAMP8 VAPA VASN VASP VDAC1 VIPR1 VIPR2 VLDLR VN1R1 VNN1 VPS28 VSIG1 VSIG10 VSIG10L VSIG8 VSTM1 VSTM4 VSTM5 WDR13 WWP1 XG XK XKR3 XKR8 XPR1 YES1 YIPF3 ZACN ZDHHC11 ZDHHC20 ZDHHC23 ZDHHC4 ZDHHC5 ZFYVE27 ZNRF3 ZP1 ZP3 ZP4
Column: media-3.csv--genes

Paper: PMC11160629
